Paper: PMC6990919
Source: Rummagene, which extracts columns of genes from supplementary tables. Genes are given as human symbols even where the study used another organism, and not in the table's order.

Column: ijbsv16p0598.nxml--Gene
Caption: Ex Taq™ (TaKaRa, Japan). The primers used in this study are listed in Table **2**  The primers for real-time PCR and semiquantitative RT-PCR used in the current studyACTBHEY1NOTCH1TNNT3IFI6RELBKRT-17MMP7TPD52ABHD3Snail1Twist1Fibronectin 1MMP1MMP2MMP3MMP9MMP11MMP13
Genes (15): ABHD3, ACTB, HEY1, IFI6, MMP1, MMP11, MMP13, MMP2, MMP3, MMP7, MMP9, NOTCH1, RELB, TNNT3, TPD52
